Gene lists read by software from the paper's tables and supplementary files (Rummagene). Names were converted to human gene symbols, whatever the organism studied; row order is not kept.

Genes (6): S100A6, TRIM68, CCDC169, UNC45A, GPR19, NEMF
Column: fimmu-07-00510.nxml--Gene
Caption: suggestively associated with RA. These genes were also reported by Liu et al. (Table **2**)  Validation of genes nearby differentially methylated CpG sites identified in EWAS of case–control study in singletonsS100A6TRIM68UNC45AGPR19C13orf38SDCCAG1

Genes (51): ACP2, LIAT1, CRYZ, ZNF132, SNRPC, AGPAT1, AKAP5, CCDC169, RGS16, GPR19, NR1H3, ANAPC15, NSUN3, TRIM68, PCLAF, PNKD, ZNF562, TMEM161B, LMBR1, TRIM61, MTDH, DPYD, ZNF784, AJUBA, HMMR, TUBGCP5, TMCO1, SFRP1, KMT5C, UNC45A, RNF5, PNPO, S100A6, UBE2T, TDRD10, PCDHGA4, SYF2, ISM1, CRACR2A, INO80C, NEMF, BRF1, TYW3, TRAM1L1, SCFD2, BRCA1, PRXL2A, DPYSL2, CHCHD3, NUDCD2, ZNF585B
Column: table_1.xls-Sheet1-Gene_name
Caption: Click here for additional data file

Paper: PMC5112246
